Paper: PMC9832976
Gene lists read by software from the paper's tables and supplementary files (Rummagene). Names were converted to human gene symbols, whatever the organism studied; row order is not kept.

Column: v1.xml-Table_1-Unnamed_0
Genes (10): SLC5A10, SLC2A2, SLC5A4, SLC5A9, SLC2A1, SLC2A5, SLC5A1, SLC2A4, SLC2A12, SLC5A2
